Paper: PMC6463212 (part 1 of 2)
Source: Rummagene, which extracts columns of genes from supplementary tables. Genes are given as human symbols even where the study used another organism, and not in the table's order.

Column: EMBJ-38-e101496-s002.xlsx-Table_EV1-Unnamed_2
Caption: mass spectrometry. All proteins displaying significant upregulation of SUMOylation in response to formaldehyde treatment (**Table EV1**)  Table EV1  Click here for additional data file
Genes (1834): PPIA, MTCH2, PPP2R1A, EPC1, EEF1G, SLU7, SSR3, KNOP1, CIP2A, NDUFS2, UBE4B, PRRC2C, FOXJ3, PTDSS1, PUM3, BRI3BP, ZNF354B, ZNF160, ZC3H8, ZSCAN29, CCT7, WDR75, CREB5, LRCH1, TAF12, ZKSCAN2, LSG1, ZNF776, NSD2, PALB2, TNRC18, RPL36, HNRNPH1, TRIO, TRPS1, CEBPD, TSPYL2, NACC1, PRDX1, WRN, ZNF865, BRCA2, ORC2, ZNF770, PIAS3, ZNF512, CPT1A, ZNF561, CDC5L, MLLT3, RABGAP1, LOX, IGF1R, STT3A, MTF2, POLR2A, ERVFRD-1, ASPH, ZMIZ1, ZBTB12, ZIC5, CPS1, SPDL1, MYL1, GATAD2B, DHX9, SLC27A4, AHRR, ZNF263, ZNF710, EMD, ZC3H13, LMAN1, ARID3A, STOM, ILF2, KPNB1, PIGK, SMARCAD1, PRDM2, TAF4, GPS2, GRINA, SGPL1, ZNF496, TMEM43, ZNF736, BST2, PKM, PRPF40A, DDX27, SUPT16H, FIZ1, ARL6IP5, RACK1, SEC31A, MT-CO2, TTLL12, IPO7, TRIM28, TSLIG3A, NOP2, KRT2, VCP, GLE1, FOS, LIN37, AHNAK, IFI16, RBBP7, VAC14, RPL8, MN1, HAGH, CCT4, YEATS2, FAF2, NDUFB8, RPL11, CDCA8, RELA, WDHD1, POGZ, HDX, CWC27, FOXF2, PRMT2IP, EYA4, GPR180, ZFP62, PCGF1, DDX1, ZNF644, KLF16, CCNT1, NUP210, ACSF3, RPL29, PRPF3, MCM10, GNL2, ZNF281, IQSEC1, SUPT7L, CCNL1, ZNF436, PDE3A, PRPF31, NCOR1, EIF4G1, BNC2, HMG20A, POLR3D, PIAS4, HDAC7, KLF4, ITGB1, PCNA, BRD1, ZNF552, NELFE, ZNF24, HNRNPAB, GLI3, CYP51A1, RAVER1, ABHD6, HSPA5, AUP1, ABCF2, CCDC85C, FOXP4, THAP11, PDS5A, INTS11, ARID4A, FAM120C, PABPC4, CTSC, ZFR, EGFR, DLX2, SF3A1, MBD2, TARS1, FUBP1, H1-2, TCF3, SENP1, NFIX, ZNF669, ZNF623, ZNF22, MYBBP1A, WDR24, B4GALT1, ZNF7, BRMS1L, LMNB2, MTREX, NUFIP2, GATA6, RGPD3, SRSF7, RTN4, RSRC2, SLTM, TAF3, PHC3, ZNF319, ZNF594, CEP170, NUP188, NUP93, C1GALT1C1, DDX46, BPHL, UTP18, SYNCRIP, EEF1A1, FSTL4, KPRP, ZSCAN25, STIM2, ZNF165, YWHAZ, FADS1, CLSPN, JUN, KDM5C, ZNF143, AZGP1, ZNF432, FAM3C, SYNGAP1, PCID2, DSG2, ALDH18A1, CHAMP1, TMPO, ZNF121, WDR36, ZNF282, MED7, PLXNB2, SNRPA, AUTS2, CERS2, UHRF1, SOD2, MCM3, ZNF777, SF3B2, HJURP, UIMC1, DROSHA, RAI1, SF3A3, STAT1, CCAR2, HOXC10, RPL15, BRPF1, PPIG, DNAAF5, DDX52, CARNMT1, HNRNPA0, NIFK, LARP7, CHD2, REPIN1, SPCS2, LDHA, ACSL3, COIL, ATF4, MRE11, MSL1, MAP7D1, SPIN1, SOWAHC, RBM7, TGFB1I1, ZNF707, SRSF3, TET2, ATAD5, USP42, CCDC50, MTRR, KDM2A, TBX1, MACROH2A1, VPS35, YLPM1, PIP, SMC6, NPM1, PSMC3, ZNF326, SCAMP3, AXIN2, HSF1, HNRNPL, THRAP3, RRBP1, SLC39A7, ZMAT2, ZNF607, TPR, ZNF687, HIPK2, RBM14, ZNF33A, DCAF8, MSH2, DTL, SLC1A5, INO80, ZNF419, SCARB1, TMEM237, ZNF787, FOXM1, ZNF615, CCT5, YBX1, SLC25A5, STRAP, BLM, NIPBL, ZBTB35, RUVBL1, TET3, FUBP3, NOTCH2, TCOF1, ZNF174, BAZ2B, ZNF180, RPL27A, MYH9, CASP8AP2, PPP5C, ARB2A, CANX, ZNF696, BPTF, ZNF780A, ZNF775, IDE, HLA-B, MIS18A, SNRPD2, MBD3, GNE, ESRRA, LLPH, NCBP1, ACTN1, TMEM209, NR3C1, USP22, TBL3, LMNB1, KLF13, SHPRH, ZNF529, ATF1, RBBP4, ZMYND8, GLI4, POF1B, U2SURP, MED1, TOP2A, SKIL, ZBTB7A, TFAP4, QTRT2, USP13, ZNF239, SDF2, PELP1, ZNF304, SUMO2, MSANTD4, ZNF189, KMT2E, GPATCH4, ZEB2, PES1, LCORL, FAM120A, ASH1L, ZNF888, MCAM, ZFP90, KDM2B, SMARCB1, ABCD1, COPS3, GTF3C3, PARVA, PFKM, CTBP1, ANKRD28, HMGN5, LYAR, CWC25, SART1, DDX23, ZBTB26, DCAF13, CCT2, NOL8, PDCD11, CHD3, INO80D, ZNF600, SLC7A5, SFPQ, TMEM201, PLOD3, SLC39A10, PML, LCLAT1, ZNF217, ARID5B, HCFC2, CHD4, LIN52, FAM76B, DLG5, TONSL, NKD1, TSC22D1, KYNU, RDH11, DDX42, DCD, BCLAF3, CBX4, ZBTB7B, TAF2, CLK1, MSL2, RPS29, SAFB2, ALKBH5, VCL, MFAP1, FLNB, ROCK2, BHLHE40, SMAD5, INF2, CACNA1A, SRFBP1, ERGIC3, LGMN, SAMHD1, TRIM24, SLC16A3, CEBPB, KIF23, WDR5, TARDBP, PSMD3, ZNF284, SCML2, GLIS1, ONECUT2, DHX30, ANXA1, METAP1D, S100A8, MYG1, MECP2, LGALS7, UBALD1, TMX2, PDE8B, SLX4IP, FABP5, TFCP2, BCOR, ATP1A1, ZKSCAN8, EIF3L, NOL10, ZMYM2, ZBTB10, ZNF317, RBM8A, ZBTB6, WAC, RBM22, TFAP2A, SOX13, NUP205, MAFK, LDHB, NDUFB11, PSMC1, ZMYM4, MAFA, ZIC2, ADAM9, ZNF420, ZNF629, SQSTM1, ZNF512B, CKAP4, C9orf78, SLC38A2, DMAP1, HIP1R, BCL7C, MGST1, THOC3, SBSN, PHF10, ZBTB40, ZFHX3, RPS18, MTA1, ZNF426, CTTN, U2AF2, BCLAF1, CREBBP, P4HTM, RREB1, PSMD2, ZNF586, AAAS, CITED2, ZNF460, CENPT, INCENP, LETM1, PSMC2, NDUFS6, SIX1, PRP4K, HOMEZ, CLPTM1, ZNF555, CHD1, C1D, XRCC4, NOP14, BAX, CDK13, RPS4X, ZNF280D, ZNF283, KMT5B, ZNF84, GANAB, NFATC2IP, SKIDA1, AGPS, ZFP37, RNF168, GEMIN5, HACD3, MAD2L1, CCAR1, SRRM1, PHF23, RAI14, LRRC59, ARHGDIA, LIN54, DVL3, DYNC1I2, ZNF800, NCAPD3, RPL35, G3BP1, RARS1, ZCCHC8, RLF, ZNF638, IRF2, FAM193A, PTPRF, CD2AP, USP7, MORF4L1, WDR12, POGK, UBE2Z, PIK3C2A, TRIM33, CCT8, SF3B3, SEC16A, GCN1, ZNF587B, MAML1, SND1, ANKRD10, BAZ2A, GAPDH, RAD54L2, PGD, TPX2, RPRD2, CENPB, TMX3, DDX19A, UBALD2, COBL, ZNF234, ARID4B, COX6A1, DYNC1H1, DGCR8, FEN1, SNRNP200, WIZ, TERF2IP, WDR43, MNT, FNBP4, MAK16, KDM4A, KRABD3, SIN3B, DSC3, ZNF451, NLK, KCTD15, COPA, ELAC2, CLK4, ETAA1, SPINDOC, NONO, ATF7IP, RNF20, IMMP2L, ZNF106, NR2C1, TCF12, KPNA3, ZBTB1, SRRM2, JUND, NFATC2, THOC1, H1-5, RANBP1, PHF20L1, UTP11, SLC38A1, GRN, S100A7, ZFC3H1, TBC1D4, GTF2I, PAF1, CHTOP, SNRPA1, RNPC3, ATP6V1H, UBAP2L, EHMT2, EXOSC9, RPS14, NOP56, CASP14, RBMX2, USP34, KARS1, HDAC2, MSANTD3, TCP1, NOC2L, RHOG, NOLC1, TFPT, ZNF598, SRSF6, SOD1, NOC3L, ANKRD11, DNAJB12, SNW1, BLMH, FOXF1, SUB1, ABLIM1, TOP1, POLR1G, ACTG1, MZF1, MVP, MEAF6, DSC1, RIF1, ATP5IF1, SMARCA1, ZNF354A, ARG1, CLK3, GOPC, EEF2K, CDCA2, GTPBP4, CACTIN, KDM5A, CEBPA, ZNF195, MPHOSPH10, SAP30BP, SURF4, FOXK2, TCF20, KANSL2, ADAR, ZNF668, JUP, ZNF574, SEC22B, RAD18, HOXC11, JARID2, ZNF250, TTC14, MYEF2, CHAF1A, ESCO2, BRD9, SAP18, UNK, RPL7A, MTCL1, BMAL1, KIF20B, HSP90AB1, PCF11, IARS1, AAR2, PHLDA1, NDUFB3, MIDEAS, VGLL3, ZNF398, ATF7, FAM193B, MCM6, CSTA, TAOK3, ZNF316, NHP2, DDX41, FBRSL1, TCERG1, CENPC, COX4I1, ZKSCAN5, ATP5F1B, HSD17B12, SATB2, ZNF394, CD44, STX4, PAK1IP1, IRF2BP2, FOXJ2, NNT, UNC13D, ESYT1, ZFP64, COPZ1, ZMYM6, SUMO3, SRSF11, DDX17, CDC20, GCLC, RPL5, ZXDC, MYOCD, ITPRID2, FASN, TNPO1, RBM4, BUD13, ARID2, HSP90AA1, PRPF6, RNF111, ZNF579, PHF5A, ATXN2, MRPL27, RPS13, ALG1, RPL6, ANAPC4, SOX17, ATAD2, S100A9, CCT6A, PGK1, SPEN, ZNF532, CDK2, HMBOX1, FHIT, RAD50, INTS13, CALML5, RPL21, GRSF1, SCAF1, NRDC, ZNF205, GLT8D2, RBM27, NOL7, MSANTD2, ZBTB41, SUPT6H, JDP2, ATP1B1, RPS3A, ZHX1, SRP14, MYO1B, MORC3, ZNF852, XRCC5, ZFP3, MTDH, PICALM, ZNF35, KIF2C, GSE1, ADNP, GNL3L, RAN, LEO1, REEP3, RAB11FIP5, RSF1, SSRP1, PRDM11, TXN, SIN3A, S100A2, ESF1, NFATC3, MCM4, VIM, ACTL6A, MIER3, BRCA1, MBIP, SCLY, ANP32E, PHF21A, SERBP1, ABRAXAS1, ZNF557, TASOR, ZNF280C, RRS1, ZNF124, ATP2A2, VPS72, SLC12A7, ZZZ3, MEIS2, XPC, SF3A2, EIF3I, GAPVD1, CDCA7L, CSRP2, ZNF331, TMED10, DDOST, ZEB1, PHF3, BCAP29, ZNF614, ANKRD12, LAMB2, RBM19, ZNF697, PTBP1, MITF, CDSN, RSL1D1, SLC25A3, ZBTB24, DHX15, CSE1L, TEX2, NHS, PLEC, NFAT5, TDG, POLR3E, ZNF584, WDR76, TOX, NACC2, EPB41L2, ACLY, KCTD1, UBE2I, CBL, RPL10A, ATN1, ARHGAP17, IRF2BPL, LCOR, POR, EXOC4, SIK3, EIF4G2, ZNF567, XPO7, NCOA2, ZNF224, MAP4K4, NDUFA9, ZMYM5, AHI1, SMC4, ZSCAN31, ZNF550, ZBTB4, MCM2, SLX4, SUMO1, RPL27, ABCB7, FASTKD2, RAD21, SLC3A2, CASZ1, CPSF2, UTP4, HNRNPA3, SERPINH1, ZNF714, BCAP31, ARMC6, HNRNPD, RNF40, ZNF444, BRPF3, ZNF112, IFIT5, MORC4, CTR9, RBM28, DNTTIP2, GTF2IRD1, TSPO, LARP1, FTSJ3, NSD1, PRDM1, GALNT2, ZNF12, SF1, TOP2B, SOAT1, EXOSC2, NBN, PODXL, HDAC4, ZNF445, CCT3, FLVCR1, ZNF148, DLX6, PRKDC, CPSF7, ZNF229, GBE1, KLF12, ZBTB43, NUP107, UBR7, ZNF746, SLC30A5, ZNF480, PSMD11, SDF2L1, TEAD1, YY1, POM121C, SETDB1, OGA, SRPRB, BRD3, BCL7B, ZSCAN21, PKNOX1, PTPN23, MLEC, NCEH1, SPTAN1, RICTOR, HDGF, SON, CCSER2, ZNF430, WDR33, TP53BP1, RALY, ANXA5, ZMYM1, RNPS1, SUGP2, GLIS3, GTF3C1, SPTBN1, DDX5, OGDH, PDLIM7, WRNIP1, EFTUD2, PWWP2A, FARS2, ZNF182, HNRNPC, UTP3, BEND3, MAP7, ZNF3, RPL14, CUX1, CHERP, RANBP2, ZKSCAN4, CYRIB, ZC3H11A, HNRNPLL, HMG20B, DDX18, P4HB, PPP1R10, DUSP11, TET1, ZNF639, SLC30A7, RPL19, BAZ1A, ZNF768, CAPN1, LRRFIP1, KANK4, MCAT, NCLN, RPLP1, NOL6, MATR3, RPL24, UBA2, ASNS, AFG2A, ADNP2, ZSCAN20, ERH, DSG1, PSMA5, TBC1D15, RPL31, SAP130, TWF1, SREBF2, FBRS, MAFG, UBN2, SMTN, TAP2, MORC2, ZNF691, ZNF845, PLRG1, HDGFL2, AP3D1, RBM26, AP2A1, AHCTF1, NFRKB, TFRC, MEIS1, HSPB1, SETX, ZNF518A, NOP16, ACTR2, HNRNPU, IKZF5, PIAS1, SAE1, KMT2B, NFKB2, BMS1, BANP, HSPA8, YTHDC1, ZNF92, ZNF587, RRP15, CDC40, CYCS, ASXL2, STAMBP, ZNF335, ASS1, UTP15, TBC1D22A, ZNF585A, FOXP1, RBM12, CENPU, ZSCAN22, BRD2, SERPINB3, PGRMC1, ZNF235, BCORL1, CIRSR, DNAJA1, KNL1, CPSF3, XRN1, LMAN2, EMC8, CBX8, SP140L, NCBP3, RPL18, JMJD1C, FLOT2, MAGT1, ZNF485, LCN1, FAU, ZNF264, NFXL1, TDP1, KDM3B, DNAJC1, HLTF, ZBTB3, INTS3, FIP1L1, RAB7A, CDC73, NOP58, ZNF646, NUP43, SEMA3A, SUPT3H, CWF19L2, MTA2, KCNN2, EBNA1BP2, RBM17, EPRS1, DNMT1, POU3F1, EIPR1, PCSK9, CBX3, RFC1, SIX2, TOPBP1, ALDOA, CLPTM1L, WDR46, ZNHIT6, ATL3, KMT2A, FBXO11, STIP1, SRSF2, SRBD1, LRPPRC, ZNF468, THOC5, ANKRD44, SUDS3, KDM5B, DPF2, HELZ, COPB1, PRKAA1, PRPF38A, NCOR2, AFF4, SAFB, KIF18A, CAMSAP2, PSIP1, FLNA, RNF4, FNDC3B, ZNF260, PRR7, HNRNPA2B1, ZNF362, DCLRE1A, BMP2K, EIF4A1, PAFAH1B3, RNF169, L3MBTL2, RAB1A, HNRNPM, SYMPK, TBC1D2, LIMA1, KDM4C, KRT1, UBN1, ACTN4, NFIL3, ZNF202, ITGB3BP, MEPCE, POLD3, RRP8, NKD2, ZNF324, ZNF227, EXOSC10, RBM25, ZNF14, ALPI, ZNF566, H3-7, MPHOSPH6, UBQLN1, REEP5, PLOD1, CTBP2, ETS2, DEK, PAICS, TNKS, DDX39B, CAD, ZNF503, LIMD1, PPP1R8, DDX21, CDYL, WDR18, PAFAH1B1, RSBN1L, AHR, ANAPC1, MGA, HNRNPF, EEF2, RAB8A, SEC11A, DDX24, FOXL2, FOSL2, EIF3A, ACOT8, MTPAP, NAA40, SLC27A2, GPATCH1, SOBP, ZNF655, CREB3L2, ZNF721, ANLN, RRP12, CFL1, DHX38, PUF60, ZBTB11, KDM1A, BRCC3, BRD8, GEMIN8, APTX, FGFRL1, ZBTB9, ZCCHC7, DHTKD1, SRSF1, GART, TASOR2, BUD31, ZNF346, MAP7D3, PCBP1, DPP9, CRTC2, PPIE, OSBP, RNF216, ZMPSTE24, RPN2, WDR1, SHMT1, ZNF16, ADAM10, PIK3R4, ZNF562, ELOA, PHIP, RPS6, SLC4A7, ZNF808, AXIN1, RPL34, KIAA1586, NRIP1, TADA3, CARS2, TENT4B, ZSCAN32, EIF4A3, NOC4L, ZNF609, ZNF70, ZC3HAV1, HSF2, RNF2, HLA-A, CHD7, MORF4L2, NFX1, ZNF28, ATRIP, ATRX, NUMA1, PHF12, AKAP8, PPIL4, SREK1, RLIG1, DARS1, MYC, PUM1, CALD1, EIF3E, LRIF1, TPI1, ZNF761, PHF14, PNN, WAPL, NOSIP, RBM10, POLDIP3, KIAA1958, AHCY, SMARCA4, MLLT1, HIPK1, ZMYND11, ARID1B, SUPT20H, PC, ERCC6, NAB1, EPHX1, KMT2D, SMARCA5, ZNF616, SMARCE1, PRPF8, MIER1, SPTLC1, PITHD1, XRCC6, RPS8, TAF5, MECOM, KIF20A, SPCS1, ALPL, SETD2, SCAF11, OXA1L, RFX7, POLR2C, L1CAM, HP1BP3, MRTFB, ZNF384, LUZP1, SERPINB12, SMC5, SMC1A, ZNF142, CBX1, PPHLN1, CNOT1, CIZ1, NVL, KHSRP, CDK12, MLLT10, ADISSP, ARL14EP, KHDRBS1, ZBTB8A, PCBP2, MTCH1, CLTC, GATAD2A, ZNF41, YWHAB, ZNF749, TXNDC12, CAND1, ZBTB44, ETV6, MAZ, TFE3, SUZ12, LAS1L, VAPA, EHMT1, PSMD4, RBM6, UBTF, ZBTB17, PSMD1, MTNAP1, SPCS3, AHNAK2, RPL18A, SEC61B, ZBTB38, FHL3, KANSL1, RPL7, ASB9, SF3B4, MFN2, PRPF4, ACIN1, HMCES, MIS18BP1, ZNF408, PRMT5, BRD7, ZNF500, PNISR, ZNF146, DCPS, BRD4, SNRNP70, ZNF827, ZNF771, MLLT6, ZNF672, ZNF446, ZNF773, TDP2, TAP1, ZMYM3, THOC2, PHF8, AFG3L2, GTF2A1, DSP, ZBTB5, CMC2, ZNF76, C5orf24, TTK, GPI, TRERF1, SP3, ZNF581, H4C1, SLC25A6, PBRM1, LBR, MBTD1, USP39, MAFB, PPP6R3, ZNF57, SIX4, PLAGL2, NAF1, WDR3, XPO1, SCCPDH, HDAC1, NSMCE2, PXN, ZNF267, KRT18, SARNP, SETD1B, MYBL1, RERE, GLG1, SALL4, ACOT9, EPPK1, ECM1, TUFM, ORC3, TSHZ2, TFEB, DSN1, PSMD6, RPL4, HSPD1, FAM222B, GTF3C4, PATL1, BSG, EP400, NUP214, ARNT, ZNF805, ZBTB14, BBX, ABCD3, FAM111B, SUPT5H, POLR3F, RPN1, GNL3, CTCF, ELOVL1, ZNF48, HNRNPUL1, C14orf93, TAB2, RBBP8, IRS1, CAMK2G, RBM15, PALMD, GATA2, PBXIP1, ZNF490, CHD8, RPS7, BRIX1, NUP153, TOPORS, C1orf35, ILF3, CHD9, PGM3, SLC16A1, ZNF791, PRIM2, ZNF358, SP100, TJP1, NR4A3, ZNF784, SMC3, PHAX, REST, DCTN4, MBD1, IRF2BP1, ZMIZ2, SAP30, STIM1, ZBTB33, L3MBTL3, SMAD4, ZNF45, E4F1, ZNF8, HNRNPK, ZNF592, SREBF1, RPL13, ZCCHC14, ATP1B3, LMNA, GTSE1, RAVER2, NKRF, ZNF391, FIGNL1, CAMK2D, ZNF320, ZNF564, SGO2, JPH1, EP300, CAV1, SPRTN, GPATCH2, IWS1, UTP14A, BAHD1, RCOR1, ZBTB21, FOXC2, HCFC1, ZBTB25, SLC4A1AP, SLC39A6, KIF4A, ERGIC1, ZNF664, RSBN1, PHF6, MEF2D, GON4L, ZNF611, CENPQ, TAF1, YY1AP1, MBD4, DYRK1A, DHX8, NSD3, CAVIN1, FAR1, ZFP1, LAMP1, MYH4, LIMS1, ZNF302, NKTR, SMARCC2, SF3B1, TMEM109, SLC30A9, ZC3H18, GTF3A, CSDE1, SEC62, BICRA, VPS29, SLC2A1, RPL3, ZBED4, ZFP30, SNIP1, SEC63, RBAK, GPATCH8, GLI2, RBM15B, EZH2, AKAP17A, TLE3, PRICKLE3, EHD1, DDX39A, KLF5, USO1, SCAMP1, VPS11, DKC1, DDX50, ZNF544, APP, ZBTB2, ELF2, TKT, KTN1, RPL32, ZNF251, GZF1, EMC3, RBM12B, SEC13, ZNF318, CRTC3, NELFB, PITRM1, ZNF765, JUNB, SMCHD1, FBL, ATP2B1, MARF1, SACM1L, ZNF134, LUC7L3, PHC2, RABAC1, RPS17, NUCLEOLIN, EPC2, RTN3, YY2, NSUN2, UBAP2, ARL1, PGBD4, GOLM2, HLA-C, ENO1, SLC30A1, DPF1, FLYWCH1, HINT1, PSMD12, RABGGTB, RUVBL2, QSER1, CPEB4, NDC1, HAT1, ZSCAN12, HIVEP2, ALG5, TRA2A, NPM3, ZNF526, CDC42, RCOR2, DDB2, CTSD, MYBL2, G6PD, MDC1, TES, DAXX, AHDC1, HDLBP, WDR70, NPAT, RANGAP1, CAT, VAPB, TMX1, ERCC4, ATXN2L, RBBP6, TIMM21, ING3, HNRNPDL, STT3B, EME1, PIAS2, ASCC3, HTATSF1, TECR, NUDT19, CYFIP2, ZBTB20, MKI67, SMARCC1, ZNF543, YIF1A, RPL23A, MAP4, AP3S1, NCKAP1, INTS4, MCM7, BCKDK, PRR12, AMMECR1, BKGD, XRCC1, ZNF214, ESYT2, PQBP1, PARP1, ZHX2, SNRPD1, BAZ1B, GLYR1, OTX1, ZNF462, ZNF841, ZC3H14, WBP11, MED17, DNAJC8, USP1, CCNT2, OGT, ATP13A1, DIDO1, VEZF1, HSP90B1, PHF20, QSOX2, MIA3, NFIC, UBA1, ZFPM1, AMPD2, CBLL1, HNRNPR, RBM33, CBX5, ZNF184, LRPAP1, HMGB1, ZNF275, ZNF701, ERF, LYZ, LOXL2, SRRT, INTS12, RCOR3, CTNNA1, IK, SESTD1, AGO2, FOXC1, BARD1, ZBTB45, RPL23, TCF7L2, YIPF5, ZKSCAN1
